Source: Rummagene, which extracts columns of genes from supplementary tables. Genes are given as human symbols even where the study used another organism, and not in the table's order.

Genes (7): CCL5, IFI6, IL1B, IRF9, OAS1, TFRC, TGFB1
Column: ijms-25-04632.nxml-Table_2-Gene

Paper: PMC11083791
